Paper: PMC7063406
Gene lists read by software from the paper's tables and supplementary files (Rummagene). Names were converted to human gene symbols, whatever the organism studied; row order is not kept.

Column: main.nxml--Genes_encoding_proteins
Genes (42): ADAM17, AICDA, AIRE, BTK, CASP8, CD40LG, COG6, CTLA4, CYBA, DCLRE1C, DKC1, DOCK8, EGFR, FERMT1, FOXP3, G6PC3, GUCY2C, HPS1, ICOS, IKBKG, IL10, IL21, ITCH, ITGB2, LRBA, MASP2, MEFV, MVK, NLRC4, NLRP12, PIK3R1, PLCG2, RAG1, SKIC2, SLC37A4, STAT3, STXBP2, TGFBR1, TNFRSF13B, TTC7A, WAS, XIAP
